Source: Rummagene, which extracts columns of genes from supplementary tables. Genes are given as human symbols even where the study used another organism, and not in the table's order.

Genes (45): ADAMTS12 ADAMTS20 ANKRD30A BRCA2 CDH18 CDKN2A CNGB3 CNTNAP5 CREBBP CSMD3 CTNNA2 EGFR EPHA5 ERBB4 FAM135B FBXW7 GRIN2A HCN1 KDR KEAP1 KLHL1 KMT2D KRAS LRP1B MYH2 NAV3 NF1 NFE2L2 NOTCH1 OR2T4 OR4C6 PDE4DIP PIK3CA PTEN PTPRD ROS1 RYR2 SI SPTA1 TMEM132D TNN TNR TP53 TPR UBR5
Column: pone.0161012.s003.xlsx-SCC-SCC_panel_45_genes; pone.0161012.s003.xlsx-SCC-Unnamed_1
Caption: NSCLC gene panel r [12], and the COSMIC top 20 cancer genes for SCC (**S2 Table**)  SCC panel of recurrently mutated genes in lung squamous cell carcinomas.(XLSX)  Click here for additional data file

Genes (58): ADAMTS12 ADAMTS16 ADAMTS20 ANKRD30A ASTN1 ATM ATRX BRAF CACNA1E CDH18 CDKN2A CNTNAP5 COL5A2 CSMD1 CSMD3 CTNNA2 EGFR EPHA3 EPHA5 ERBB4 FAM135B FBN2 GRIN2A HCN1 KDR KEAP1 KLHL1 KMT2C KMT2D KRAS LRP1B LRRC7 LTBP1 MYH11 MYH2 NAV3 NF1 NRXN1 NTRK3 PDE4DIP PDGFRA PIK3CA POM121L12 PTPRB PTPRD RYR2 SETBP1 SI SMARCA4 SNTG1 SORCS3 SPTA1 STK11 TNN TNR TP53 TRRAP ZNF521
Column: pone.0161012.s002.xlsx-LUAD-LUAD_58_genes
Caption: public NSCLC gene panel [12], and the COSMIC top 20 cancer genes for LUAD (**S1 Table**)  LUAD panel of recurrently mutated genes in lung adenocarcinomas.(XLSX)  Click here for additional data file

Genes (57): ADAMTS12 ADAMTS16 ADAMTS20 ANKRD30A ASTN1 ATM ATRX BRAF CACNA1E CDH18 CDKN2A CNTNAP5 COL5A2 CSMD1 CSMD3 CTNNA2 EGFR EPHA3 EPHA5 ERBB4 FAM135B FBN2 GRIN2A HCN1 KDR KEAP1 KLHL1 KMT2C KMT2D KRAS LRP1B LRRC7 LTBP1 MYH11 MYH2 NAV3 NF1 NRXN1 NTRK3 PDE4DIP PDGFRA PIK3CA POM121L12 PTPRB PTPRD RYR2 SETBP1 SI SMARCA4 SNTG1 SORCS3 SPTA1 STK11 TNN TNR TP53 ZNF521
Column: pone.0161012.s002.xlsx-LUAD-Unnamed_1
Caption: public NSCLC gene panel [12], and the COSMIC top 20 cancer genes for LUAD (**S1 Table**)  LUAD panel of recurrently mutated genes in lung adenocarcinomas.(XLSX)  Click here for additional data file

Paper: PMC4987014
